Paper: PMC4778749
Gene lists read by software from the paper's tables and supplementary files (Rummagene). Names were converted to human gene symbols, whatever the organism studied; row order is not kept.

Column: main.nxml--HUGO_homolog
Caption: samples. A top 140 probes were selected, corresponding to an unadjusted alpha of 0.001 (**Table 1**)  Designated Terc −/− regulated AML gene set (Table 1)MYOM1KIAA0930CDK5R1PLXNC1MXD3MGST3GAS2L3SKP2KIAA1731BRIP1CLSPNGSG2HIST2H2ABENC1G2E3COA4GINS3RASGEF1AIFNGR2LIG1HIST1H2AGMCM7SNX7MRPS15TUBA4AUPF3ACHEK2SMC4ZFP41FERC17orf53DSN1C5orf63HIST1H1BDICER1TAF12ZCCHC17ZBTB7ACBX5HIST1H2ANGLRX2SNF8USP37HIST1H2AICREB3LXNCYC1SENP1C6orf120PRDM2SEL1LL3MBTL2FADDE330016A19RIKDDTSCAMP3HMGCLZNRD1DBNDD2SGOL1PPIGNDUFB10APITD1TESITPR2VRK1TATDN1TMEM126BSEC11CVPS4AMFAP1TOR1BSTK10ZNF322NUP88SMC1AIKZF5HSPB2TRAF5ZNF238NRBF2OTUD7BMRPL18CYB5RLSIRT7TBCBWFDC10PYCR2ITPKBRFFLSAR1ATMED4TMEM43FARSAENSANCF2SLC9A8RNMTGNSTMEM181UCK2SERPINB1PI4K2BINPP5KEPRSDDHD2BCL9MBNL1IL2RGSAMSN1MYO5ALITAF1700109H08RIKH1FXSLC44A2PHLDA3ANXA2CASS4PER1DENND5BC2orf80LGALS3BP
Genes (117): ANXA2, BCL9, BRIP1, C2orf80, C5orf63, C6orf120, CASS4, CBX5, CDK5R1, CEP295, CHEK2, CLSPN, COA4, CREB3, CYB5R5, CYC1, DBNDD2, DDHD2, DDT, DENND5B, DICER1, DSN1, ENC1, ENSA, EPRS1, FADD, FARSA, FER, G2E3, GAS2L3, GINS3, GLRX2, GNS, H1-10, H1-5, H2AC11, H2AC13, H2AC21, HASPIN, HMGCL, HROB, HSPB2, IFNGR2, IKZF5, IL2RG, INPP5K, ITPKB, ITPR2, KIAA0930, L3MBTL2, LGALS3BP, LIG1, LITAF, LXN, MBNL1, MCM7, MFAP1, MGST3, MRPL18, MRPS15, MXD3, MYO5A, MYOM1, NCF2, NDUFB10, NRBF2, NUP88, OTUD7B, PER1, PHLDA3, PI4K2B, PLXNC1, POLR1H, PPIG, PRDM2, PYCR2, RASGEF1A, RFFL, RNMT, SAMSN1, SAR1A, SCAMP3, SEC11C, SEL1L, SENP1, SERPINB1, SGO1, SIRT7, SKP2, SLC44A2, SLC9A8, SMC1A, SMC4, SNF8, SNX7, STK10, TAF12, TATDN1, TBCB, TES, TMED4, TMEM126B, TMEM181, TMEM43, TOR1B, TRAF5, TUBA4A, UCK2, UPF3A, USP37, VPS4A, VRK1, ZBTB18, ZBTB7A, ZCCHC17, ZFP41, ZNF322
